Paper: PMC7924383
Source: Rummagene, which extracts columns of genes from supplementary tables. Genes are given as human symbols even where the study used another organism, and not in the table's order.

Column: cancers-13-00891.nxml--Targets
Caption: angiogenesis by regulating proliferation, differentiation, apoptosis, migration, and tube formation of angiogenesis related cells (**Table 4**)  miRNAs involved in angiogenesis inhibition in BLCAVEGF-C3′-UTR of VEGF-CAGGF1CD44CDK4Akt2IDO1
Genes (10): ADAM9 BMI1 CARD10 EGR1 FOXQ1 HMGA2 ITGA5 MMP11 SMAD2 UHRF1
